Paper: PMC9490004
Source: Rummagene, which extracts columns of genes from supplementary tables. Genes are given as human symbols even where the study used another organism, and not in the table's order.

Column: Table3.XLS-组织-Supplementary_Sheet_3_The_log2_RPKM_1_values_of_the_ACS_genes_in_5_tissues_of_dairy_goats
Caption: Click here for additional data file
Genes (26): ACSM1, AACS, ID1, SLC27A1, ACSL4, AASDH, SLC27A3, ACSM2B, ACSL1, ACSL3, ACSS1, ACSF3, SLC27A4, SLC27A2, ACSM4, SLC27A6, ACSS3, ACSBG1, ACSM3, ACSL6, ACSF2, ACSBG2, ACSL5, ACSS2, ACSM5, SLC27A5
